Paper: PMC8903000
Gene lists read by software from the paper's tables and supplementary files (Rummagene). Names were converted to human gene symbols, whatever the organism studied; row order is not kept.

Column: gaac003.nxml--Transcription_factor
Caption: MYBL1, RELA and SMAD2::SMAD3::SMAD4. Overrepresented TFBS restricted to the promoter regions are summarized in **Table I**  Transcription factor enrichment in promoter regions, 1000 bp upstream and 5000 bp downstream of transcription start siteKlf4ELF5SPIBNFATC2CTCFRREB1Egr1AP1SP1RELFEVRUNX1SPI1SRFTEAD1PPARG::RXRAHand1::Tcfe2aFoxa2TBPMEF2ASOX9HOXA5MYBSTAT1Gata1NF-kappaBRELAFOXI1
Genes (22): CTCF, ELF5, FEV, FOXI1, HOXA5, JUN, MEF2A, MYB, NFATC2, NFKB1, REL, RELA, RREB1, RUNX1, SOX9, SP1, SPI1, SPIB, SRF, STAT1, TBP, TEAD1
